Paper: PMC5958831
Source: Rummagene, which extracts columns of genes from supplementary tables. Genes are given as human symbols even where the study used another organism, and not in the table's order.

Column: ijo-53-01-0113.nxml--Gene_symbol
Caption: comparison of both conditions defined 68 deregulated genes (fold change of at least ±1.5) (**Table I**)  In vivo effect of OOS on gene expression profilesNDUFA4L2ID1ITGB2SEMA4GEPN3SDC1C1orf234HSFX1MUC4VCX3B; VCXZNF141VCY; VCY1BNATD1ENO1OLFML3VCX; VCX3AEFEMP2CHMP6MYRFLZNF677ESR1IGFL1CRXWNT10AC8orf58RYR1DHRS3; MIR6730ARHGEF6ANGPTL8GDF15STXBP2NCEH1GNB4TSPAN15TRIM37WNK1PSMB8MANSC1SVBPPCSK1ZNF611CLDN1RAP1GAPMAGEA9; MAGEA9BRAD21KCTD10SKP2ZNF10ANK2OR51T1INPP5FHMSDBAG1GABRG2AMIGO2ZNF410DCLK2ST3GAL5DCP1BCDKN3C15orf61SDHAF4SAMD9SOBPHSD17B11YBX1OR51F2C9orf72
Genes (63): AMIGO2, ANGPTL8, ANK2, ARHGEF6, BAG1, C15orf61, C8orf58, C9orf72, CDKN3, CHMP6, CLDN1, COXFA4L2, CRX, DCLK2, DCP1B, EFEMP2, ENO1, EPN3, ESR1, GABRG2, GDF15, GNB4, HMSD, HSD17B11, HSFX1, ID1, IGFL1, INPP5F, ITGB2, KCTD10, MANSC1, MUC4, MYRFL, NATD1, NCEH1, OLFML3, OR51F2, OR51T1, PCSK1, PSMB8, RAD21, RAP1GAP, RYR1, SAMD9, SDC1, SDHAF4, SEMA4G, SKP2, SOBP, ST3GAL5, STXBP2, SVBP, TEX46, TRIM37, TSPAN15, WNK1, WNT10A, YBX1, ZNF10, ZNF141, ZNF410, ZNF611, ZNF677
